Source: Rummagene, which extracts columns of genes from supplementary tables. Genes are given as human symbols even where the study used another organism, and not in the table's order.

Genes (5): ALK, CD274, EGFR, KRAS, ROS1
Column: mmc1.docx-1-Usual_clinical_practice_of_survey_respondents
Caption: Supplementary material

Paper: PMC9011118
